Paper: PMC10030717
Gene lists read by software from the paper's tables and supplementary files (Rummagene). Names were converted to human gene symbols, whatever the organism studied; row order is not kept.

Column: Table_5.XLSX-boruta_importance-Unnamed_0
Caption: 0.25 as the threshold and 130 signature genes were determined (Figures 5C, D and **Supplementary Table 5**)  Signature genes determined by random forest analysis  Click here for additional data file
Genes (191): AASDHPPT, ABRACL, ADISSP, ANKRD11, AP1S2, AQP3, ARL15, ARL6IP5, ASPM, ATAD5, ATG4C, AZI2, BAG4, BBLN, BCAP29, BCAS2, BRCA2, C11orf71, C21orf91, C2CD3, C3orf38, CCDC126, CCDC88A, CCNG1, CD200R1, CDK4, CEBPA, CELF1, CEMIP2, CFL2, CHID1, CKAP2, COX4I1, CRACR2A, CTSH, CYB561A3, CYSLTR1, DCK, DCPH1, DDOST, DMAC1, DNAJB9, DNASE2, DOCK2, DSTYK, EAF2, EEF1G, EIF3G, EIF3K, EMP3, ENO1, ERICH1, ETFRF1, FBL, FERMT3, FGFR1OP2, FOXO3, FPGT, FUOM, GCNT4, GLIPR1, GLO1, GSTO1, H1-5, H2AC14, H2AJ, H2AX, H2BC17, H2BC9, H3C2, H3C8, HLA-DRA, HSD17B10, HSPA13, IL32, IL6ST, IMPDH2, INPP4A, ITM2C, JAGN1, JMJD8, KBTBD8, KMT2C, KNL1, KRR1, LCMT2, LOC105371932, LSM4, LTB, LYPLAL1, LYSMD3, MAD1L1, MANEA, MBIP, MCTP1, METTL25, MGAT1, MIS18BP1, MPHOSPH8, MRPL12, MRPS18B, MSI2, MT-ATP6, MT-ATP8, MT-CO2, MT-ND2, MT-ND4, MT-ND4L, MT-ND5, MYDGF, NAB2, NAP1L1, NCBP3, NDUFA8, NFAT5, NME2, NOB1, NRIP1, OGA, OSTM1, PCGF5, PCK2, PEPD, PHB1, PHPT1, PIGF, PPBP, PPIB, PRDX2, PRDX3, PRMT6, PSMB6, PTPA, R3HCC1, RAN, RANBP6, RGS1, RIOK2, RLIG1, RPA3, RPF1, RPL13, RPL29, RPLP0, RPLP2, RPS11, RPS15, RPS19, RPS3, RRAGA, RRP7A, RTF1, S100A12, SAMSN1, SAP130, SDHD, SH3BGRL, SKA3, SLC39A3, SLC50A1, SMDT1, SNX6, SP140, SPRYD4, SRP9, SSR2, SSX2IP, STOML2, STXBP3, SVIP, TAF1, TC2N, TMA7, TMEM14C, TMEM167A, TMX1, TOMM22, TREML1, TRMT61A, TTLL3, TUBA1B, TUBA1C, UBXN6, URM1, VAMP8, VAT1, VMA22, VPS13D, WASHC4, ZNF428, ZNF587

Column: Table_4.XLSX-model_lambda_min-var_names
Caption: nine signature genes were selected from statistically significant univariate variables (Figures 5A, B and **Supplementary Table 4**)  Signature genes selected by least absolute shrinkage and selection operator (LASSO) analysis  Click here for additional data file
Genes (7): AP1S2, FERMT3, GFOD1, ITGB1, MT-ND4L, NAP1L1, SDHD
